Paper: PMC12876961
Source: Rummagene, which extracts columns of genes from supplementary tables. Genes are given as human symbols even where the study used another organism, and not in the table's order.

Column: 41419_2025_8315_MOESM11_ESM.xlsx-up_T_vs_C-Unnamed_7; 41419_2025_8315_MOESM11_ESM.xlsx-up_T_vs_C-Unnamed_20; 41419_2025_8315_MOESM11_ESM.xlsx-up_T_vs_C-Unnamed_35
Genes (11): B3GNT8, BOC, CPT1B, ETV2, KLC3, LBH, MSX2, NXN, PTPN3, ZNF575, ZYG11A

Column: 41419_2025_8315_MOESM12_ESM.xlsx-Sheet1-AccID
Genes (1376): A4GALT, AASDH, AASS, ABCA1, ABCA12, ABCC11, ABCC2, ACACB, ACHE, ACTG1, ACTR3B, ADAM28, ADAM32, ADAMTS1, ADAMTS10, ADAMTS14, ADAMTS15, ADAMTS16, ADD3, ADGRB3, ADORA1, ADRA1D, ADSS1, AGFG1, AHNAK, AK3, AK6, AKAP12, AKNA, ALDH1B1, ALDH1L2, ALDH3B1, ALDH8A1, ALKBH3, ALOXE3, ALPK2, AMD1, AMDHD2, AMER1, AMH, ANGPT2, ANGPTL4, ANK2, ANKAR, ANKDD1A, ANKFN1, ANKLE1, ANKLE2, ANKRD26, ANKRD31, ANKRD44, ANKRD9, ANO1, ANPEP, ANXA9, AOC2, AOC3, AOX1, AP5S1, APAF1, APC2, APCDD1, APOE, APOL1, APOL6, AQP1, ARAP2, ARC, ARHGAP29, ARHGAP33, ARHGDIB, ARHGEF37, ARID3A, ARID3B, ARID4A, ARID5B, ARL10, ARMC12, ARMCX1, ARPIN, ARRDC4, ARSB, ARSD, ASGR1, ASIC1, ASNS, ASPM, ATAD3B, ATCAY, ATF3, ATG101, ATG5, ATOH8, ATP1A3, ATP1B2, ATP2B2, ATP5PB, ATP8B1, ATXN7L1, AURKC, BACH2, BAG3, BAIAP2, BAMBI, BARD1, BATF2, BAZ2B, BBC3, BBS10, BBX, BCAN, BCAR3, BCL11A, BCL2L11, BCL9, BDKRB1, BDNF, BEND3, BEND5, BEND6, BEX1, BHLHE40, BICC1, BICDL1, BIK, BIN1, BIRC3, BMF, BMP1, BMP4, BMP6, BMPR1B, BOC, BRCA1, BRD3, BRD8, BRI3BP, BTC, BTG1, BUB1B, BZW1, C10orf90, C10orf95, C15orf62, C18orf32, C19orf38, C1D, C1QL1, C1QTNF2, C1S, C1orf116, C1orf52, C20orf96, C21orf58, C2CD2, C2orf81, C3orf70, C5AR1, C5orf46, C9orf152, CA13, CA2, CA7, CACNA1C, CACNG4, CADM1, CALD1, CAMK2N1, CAMKK1, CAPRIN2, CAPS, CAPS2, CARD16, CARD6, CARD9, CARMIL2, CARMIL3, CASKIN2, CASP8AP2, CASZ1, CATSPERG, CAVIN3, CBR3, CBS, CBX6, CCAR1, CCDC110, CCDC15, CCDC160, CCDC18, CCDC184, CCDC3, CCDC86, CCIN, CCL2, CCL26, CCL5, CCN1, CCN2, CCNG2, CCR10, CD14, CD274, CDC37L1, CDC42EP3, CDCA2, CDH10, CDH13, CDH6, CDIP1, CDK5R2, CDKN1C, CEBPD, CEMP1, CENPC, CENPE, CENPF, CENPV, CEP135, CEP295, CEP97, CES2, CFAP184, CFAP251, CFAP43, CFAP54, CFAP57, CFH, CGNL1, CGRRF1, CH25H, CHCHD3, CHD9, CHST14, CIB2, CILP2, CIT, CITED1, CITED2, CLCF1, CLCN5, CLIC5, CLSPN, CMKLR2, CMPK2, CMYA5, CNIH1, CNIH2, CNN1, CNTLN, CNTNAP2, CNTNAP3B, CNTRL, COA8, COBL, COL13A1, COL14A1, COL1A1, COL5A3, COL6A3, COL7A1, COL8A1, COLGALT2, COMMD8, CORO2B, COX16, COXFA4L2, CPA4, CPA6, CPLANE2, CRACD, CRADD, CREB5, CREBRF, CREG2, CRISPLD2, CRLF1, CRY1, CRYAB, CSF1, CSGALNACT1, CSMD2, CSRNP1, CSRNP3, CTH, CTNNAL1, CTRL, CXCL2, CXCL3, CXCL8, CXXC4, CXXC5, CYB5R5, CYP1B1, CYP24A1, CYP4V2, DACH1, DACT1, DAPK3, DBF4B, DCAF4, DCAF4L1, DCDC2B, DCUN1D5, DDAH1, DDIT4, DDO, DDX60, DDX60L, DEPP1, DGKG, DHDH, DHFR, DHFR2, DHRS2, DHTKD1, DHX58, DIO2, DIRAS1, DIRAS3, DLC1, DLG3, DLX1, DMKN, DNAAF3, DNAAF8, DNAH1, DNAJB1, DNAJC22, DNAJC25, DNHD1, DNM3, DNMT3B, DOCK2, DOCK4, DOT1L, DPF3, DPY19L1, DRAM1, DRC2, DSTN, DTX3L, DUS3L, DUSP1, DUSP12, DUSP14, DUSP4, DUSP5, DYNLT2, DYNLT4, DYRK2, DZIP3, E2F2, E2F7, EBI3, EBNA1BP2, EDARADD, EDN1, EFHD1, EGR1, EGR2, EGR3, EHD1, EHD3, EID3, EIF1AD, EIF3H, EMC8, ENOX1, ENTREP1, ENTREP2, EOLA2, EPB41L4B, EPHA1, EPHA3, EPS8L2, ERCC4, ERICH3, ERRFI1, ESM1, ESPL1, ETF1, ETS1, ETS2, ETV1, EVI2B, EXT1, F2RL2, F3, FAABTP, FAAH, FADS2, FADS3, FAM111A, FAM120C, FAM131B, FAM131C, FAM133A, FAM13C, FAM161A, FAM184A, FAM217B, FAM222A, FAM53A, FAM89A, FANCB, FAXDC2, FBXO2, FBXO48, FCMR, FERMT2, FERMT3, FGD6, FGF1, FGF17, FGF18, FGF5, FGFR2, FGFR4, FGFRL1, FHDC1, FHIP1A, FHL2, FHL3, FIBCD1, FIGNL1, FILIP1L, FJX1, FKBP4, FLRT3, FOS, FOSB, FOSL1, FOSL2, FOXF1, FOXO6, FOXQ1, FOXRED2, FOXS1, FRAT1, FRMD3, FRMD4B, FRMD6, FRMPD4, FSCN2, FSTL3, FTCD, FUNDC2, FUT1, FUT2, FZD5, GABPB1, GABRR2, GADD45B, GALNT5, GAP43, GARRE1, GAS2L3, GDA, GDF15, GDF6, GDPD5, GEM, GEMIN7, GFAP, GFPT2, GIGYF1, GJA5, GJB2, GLI3, GLIS3, GLP2R, GLS, GNAZ, GNB1L, GNL3, GOLGA7B, GPC3, GPM6B, GPR137C, GPR75, GPSM3, GPT2, GPX8, GRHL3, GRIK1, GSAP, GSC, GSKIP, GSTM2, GTPBP2, GTSE1, GUCA1B, GVQW3, GYG2, H1-2, H1-4, H1-5, H2AC11, H2AC12, H2AC20, H2AC6, H2BC10, H2BC11, H2BC15, H2BC17, H2BC18, H2BC21, H2BC26, H2BC5, H2BC6, H2BC8, H2BC9, H3C13, H3C6, H3C8, H4C1, H4C15, H4C2, H4C3, H4C4, H4C5, H4C8, HAS2, HBEGF, HEATR9, HERC5, HERC6, HES2, HFE, HIPK3, HLA-B, HLA-E, HLX, HMGB1, HMGB2, HMGB3, HMGXB4, HMOX1, HNMT, HOOK2, HOXA3, HOXA5, HOXA6, HOXA7, HOXB13, HOXB7, HOXC13, HOXD11, HOXD3, HPD, HPX, HRCT1, HS1BP3, HS6ST3, HSPA12A, HSPA1A, HSPA1B, HSPA6, HSPA8, HSPB1, HSPB8, HSPH1, HTR1D, IDI2, IDS, IER2, IER5, IFFO2, IFI16, IFI35, IFI44L, IFI6, IFIT1, IFIT2, IFIT3, IFIT5, IFNGR1, IFNLR1, IFRD1, IFT70B, IGF2BP3, IGFBP5, IKZF2, IL11, IL12RB2, IL15RA, IL17RD, IL1A, IL1B, IL27RA, IL32, IL34, IL4R, IL6, IL7, INCENP, INHBA, INSYN2B, IPCEF1, IPO4, IQCJ-SCHIP1, IQGAP2, IQGAP3, IQSEC2, IQUB, IRAK2, IRX3, ISG15, ISM1, ITGA2, ITGA6, ITGAD, ITGB4, ITGBL1, ITPKB, JAG1, JARID2, JDP2, JMJD6, JMY, JPH2, JRK, JUN, JUNB, KAZALD1, KBTBD6, KBTBD7, KCMF1, KCNAB3, KCNC3, KCNE4, KCNH2, KCNIP2, KCNJ2, KCNK2, KCNN4, KCTD1, KCTD12, KCTD14, KDM4D, KDM5A, KDR, KIAA0586, KIF14, KIF20A, KIF20B, KIF27, KIF4A, KIF6, KITLG, KLF10, KLF5, KLF6, KLHL27, KLHL3, KLLN, KRCC1, KREMEN2, KRT10, KRT15, KRT19, KRT80, L1CAM, LAMC2, LAMC3, LAYN, LBH, LCA5, LDLRAD2, LFNG, LGALS2, LGALS9, LGI2, LHFPL5, LHX9, LIF, LIMS2, LMLN, LOC102723996, LOC102724428, LOC102724560, LOXL4, LPAR4, LPCAT4, LPIN1, LPL, LPXN, LRAT, LRATD2, LRFN1, LRRC1, LRRC4, LRRC56, LRRC66, LRRC7, LRRC75B, LRRCC1, LRRN2, LTBP2, LTF, LTV1, LY6G5B, LYG1, LYSMD2, MAFA, MAFF, MAFK, MAGEE1, MAIP1, MAK, MAMLD1, MANSC1, MAP1A, MAP2K3, MAP3K14, MAPK13, MARCHF10, MARCHF3, MAST4, MATN1, MATN2, MAVS, MB, MB21D2, MBNL3, MBOAT1, MECOM, MED10, MEGF9, MEIG1, MEIS1, METRNL, METTL1, MFNG, MFSD2A, MGAT5B, MGST2, MICAL2, MICB, MICU2, MIIP, MILR1, MIS18BP1, MLF1, MMAA, MMP19, MMP2, MMP25, MMP7, MNS1, MORN4, MOXD1, MPP3, MRPL38, MRPL4, MSS51, MSX1, MT2A, MTSS1, MTTP, MVP, MX1, MX2, MYC, MYH11, MYLK2, MYLK4, MYO10, MYO15A, MYO5C, NAA50, NAAA, NAB1, NAB2, NABP1, NALF1, NAPEPLD, NAT10, NCALD, NCF2, NCOA2, NCOA7, NDC80, NDE1, NDEL1, NDNF, NDUFA1, NDUFAF4, NDUFB1, NEB, NEBL, NEDD9, NEK1, NEMF, NEURL1B, NFATC2, NFE2L1, NFKB1, NFKB2, NFKBIE, NFKBIZ, NHLH1, NHSL1, NIFK, NKX3-2, NLRC4, NOB1, NOC3L, NOCT, NOL11, NOTUM, NPB, NPC1L1, NPIPA1, NPIPA6, NPIPA8, NPIPB11, NPIPB12, NPIPB15, NPIPB9, NR0B1, NR1I3, NR4A1, NR4A3, NRG1, NRXN3, NT5E, NTM, NTRK3, NTS, NUAK2, NUDT16L1, NUP210L, NUP54, NUSAP1, NUTM2D, NXN, NXT1, OAS2, OAS3, OBSCN, OGDHL, OLFM2, OPN1SW, OSBPL5, OST4, OTUD1, OVGP1, P2RY1, P3H2, PADI3, PAG1, PAK3, PANX2, PAPLN, PAPPA, PAPPA2, PAQR5, PAQR6, PAQR8, PARD6G, PAX8, PBLD, PCDH17, PCDH7, PCDH9, PCDHB13, PCDHB2, PCDHB7, PCDHB9, PCDHGA11, PCDHGA7, PCDHGB1, PCDHGB2, PCLAF, PCSK4, PCYT1B, PDE4B, PDE8A, PDGFA, PDGFB, PDGFD, PDK4, PDZK1, PDZRN3, PER2, PGBD4, PGBD5, PGF, PGGHG, PGPEP1, PHF20, PHF21B, PHLDA1, PHYHIPL, PIERCE2, PIEZO2, PIF1, PIK3CG, PIK3R3, PIM2, PIR, PKD1, PKD1L1, PKIB, PLA2G4C, PLAG1, PLCH1, PLD6, PLEKHA2, PLEKHA6, PLEKHA7, PLEKHG1, PLEKHG6, PLK2, PLK3, PLP1, PLPP4, PLPPR5, PLVAP, PLXDC1, PMM2, PNMA8C, PNO1, POFUT4, POGLUT3, POLR1C, POLR1E, POT1, POU2F2, POU3F2, PPIF, PPM1K, PPP1R13L, PPP1R2B, PPP1R3D, PPP2CB, PPP2R2B, PPP2R2D, PPP3CC, PRDM11, PRDM16, PRDM8, PRELID3A, PRR11, PRR16, PRSS23, PRSS27, PRSS53, PSG4, PSG5, PSKH1, PSPH, PSRC1, PTAFR, PTGER3, PTHLH, PTMA, PTN, PTPN2, PTPRE, PTPRR, PTPRZ1, PUS1, PXDC1, PXMP4, PYCR2, RAB17, RAB20, RAB32, RAB39B, RAB3A, RAB3C, RAB3D, RAB40B, RAB7B, RABGGTB, RAD51AP1, RAET1E, RAPH1, RASGRF1, RBM20, RBM24, RBM43, RBPMS2, RCAN1, RCL1, RDH10, RDX, REEP1, REEP6, RELB, RFLNB, RFNG, RFTN1, RFX3, RGMA, RGS2, RGS4, RGS7, RHBDL2, RHBDL3, RHCE, RHNO1, RHOB, RHOJ, RHOU, RHOV, RIMBP3, RIMBP3B, RIOK3, RMI2, RNASEL, RNF144B, RNF145, ROR1, RORB, ROS1, RPF1, RPL17, RPL6, RPLP0, RPS6KA2, RRAD, RRAS2, RRM2, RRP12, RSAD2, RSPO3, RTKN2, RTL3, RTL5, RTN4RL2, RTP4, RUMY1, RUMY3, RUNDC3A, S100A3, S100A4, S1PR1, S1PR3, SAMD13, SAMD4A, SAMD9, SAMD9L, SAMHD1, SASH1, SAT1, SCAPER, SCD, SCN2A, SCN3A, SCUBE2, SDC3, SDC4, SEMA7A, SEPTIN4, SEPTIN5, SERPINB8, SERPINE1, SERPINF2, SERTAD1, SERTAD4, SESN2, SETBP1, SFRP1, SFRP4, SGK1, SGMS2, SGO1, SGPP2, SH2D5, SH3PXD2A, SH3TC2, SHC3, SHISA2, SHISAL1, SHROOM2, SIGLEC10, SIK1, SIRPA, SLAMF8, SLC12A7, SLC12A8, SLC15A3, SLC16A9, SLC18A2, SLC22A23, SLC24A1, SLC25A32, SLC26A11, SLC26A2, SLC26A7, SLC2A4, SLC30A1, SLC35F1, SLC38A1, SLC38A7, SLC4A10, SLC6A9, SLC7A11, SLC8A2, SLCO2A1, SLF1, SLFN5, SLITRK6, SMARCC2, SMC4, SMIM29, SMKR1, SMPD2, SMYD4, SNAI2, SNCAIP, SNN, SNORC, SNRK, SNTA1, SNTB1, SNX4, SOBP, SOCS2, SOCS5, SORBS1, SOX21, SOX4, SP110, SPATA2, SPATA2L, SPC24, SPC25, SPDYE1, SPEF2, SPHK1, SPOCD1, SPOCK2, SPON1, SPRY1, SRCIN1, SREBF1, SRF, SRGAP3, SRRM3, SRSF12, SRSF3, SRSF7, SSC4D, ST3GAL6, STARD10, STARD8, STAT6, STC1, STK32A, STK38L, STRAP, STS, STX17, STX1B, STYK1, SUSD4, SV2A, SYCE2, SYDE2, SYNE3, SYNGR2, SYNRG, SYT12, SYTL4, SYTL5, TACR1, TAGLN, TBL1X, TBX1, TBX15, TCAF1, TCF4, TCF7, TCF7L2, TCIM, TCN2, TECPR1, TENM1, TENM2, TENT4A, TENT5C, TESK1, TET1, TET2, TEX14, TEX15, TFB2M, TFR2, TGFA, TGFB1I1, TGFB2, TGM5, THAP1, THBS1, THBS2, THSD1, THSD4, THSD7A, TICAM1, TIGD7, TIMM9, TIMP3, TIRAP, TJP3, TK2, TLCD3A, TLDC2, TLE2, TLL2, TLR3, TLR6, TMCC3, TMCO4, TMEM121, TMEM121B, TMEM123, TMEM140, TMEM154, TMEM182, TMEM184A, TMEM192, TMEM200A, TMEM217, TMEM37, TMEM40, TMEM45A, TMPRSS9, TMTC1, TNC, TNFAIP3, TNFRSF9, TNFSF10, TNFSF13, TNFSF14, TNFSF18, TNFSF4, TNRC6B, TOMM40L, TOP2A, TP53INP1, TPM1, TPRG1, TPST2, TRAF1, TRAF3IP3, TRANK1, TRIM22, TRIM25, TRIM69, TRIM9, TRIML2, TRIO, TRIOBP, TRIT1, TRPC4, TRPM3, TRPS1, TSHZ1, TSPYL2, TSR2, TSSK2, TUBA4A, TUBB3, TUFT1, TULP3, TXK, TXNDC15, TXNDC9, TXNIP, TYMP, UAP1, UBE2B, UBE2F, UFSP1, UGCG, ULBP2, UNC5B, UNKL, URB2, USP6, UTP25, UTS2B, VAV3, VCAN, VCPKMT, VEGFA, VEGFC, VEPH1, VGF, VGLL2, VGLL3, VIT, VLDLR, VMAC, VPS13C, VWA5B2, WARS1, WDR31, WDR43, WDR81, WDR88, WNT5B, WNT7B, WTIP, WWC1, XAF1, XIAP, XNDC1N, YPEL2, YRDC, ZBED3, ZBTB2, ZBTB22, ZBTB49, ZC2HC1A, ZC3H12A, ZC3H6, ZDHHC11, ZFAND2A, ZFP14, ZFP36, ZFP36L1, ZFP36L2, ZGRF1, ZIC1, ZIC5, ZMAT1, ZMYND10, ZNF124, ZNF195, ZNF202, ZNF26, ZNF280B, ZNF362, ZNF395, ZNF396, ZNF397, ZNF429, ZNF43, ZNF469, ZNF473, ZNF48, ZNF485, ZNF488, ZNF536, ZNF584, ZNF587B, ZNF608, ZNF609, ZNF610, ZNF618, ZNF622, ZNF660, ZNF677, ZNF697, ZNF713, ZNF714, ZNF726, ZNF772, ZNF775, ZNF784, ZNF804A, ZNF813, ZNF823, ZNF862, ZNF92, ZNG1A, ZSWIM4, ZSWIM5, ZUP1, ZWINT

Column: 41419_2025_8315_MOESM12_ESM.xlsx-Sheet1-gene_name
Genes (1377): A4GALT, AASDH, AASS, ABCA1, ABCA12, ABCC11, ABCC2, ACACB, ACHE, ACTG1, ACTR3B, ADAM28, ADAM32, ADAMTS1, ADAMTS10, ADAMTS14, ADAMTS15, ADAMTS16, ADD3, ADGRB3, ADORA1, ADRA1D, ADSS1, AGFG1, AHNAK, AK3, AK6, AKAP12, AKNA, ALDH1B1, ALDH1L2, ALDH3B1, ALDH8A1, ALKBH3, ALOXE3, ALPK2, AMD1, AMDHD2, AMER1, AMH, ANGPT2, ANGPTL4, ANK2, ANKAR, ANKDD1A, ANKFN1, ANKLE1, ANKLE2, ANKRD26, ANKRD31, ANKRD44, ANKRD9, ANO1, ANPEP, ANXA9, AOC2, AOC3, AOX1, AP5S1, APAF1, APC2, APCDD1, APOE, APOL1, APOL6, AQP1, ARAP2, ARC, ARHGAP11B, ARHGAP29, ARHGAP33, ARHGAP42, ARHGDIB, ARHGEF37, ARID3A, ARID3B, ARID4A, ARID5B, ARL10, ARMC12, ARMCX1, ARPIN, ARRDC4, ARSB, ARSD, ASGR1, ASIC1, ASNS, ASPM, ATAD3B, ATCAY, ATF3, ATG101, ATG5, ATOH8, ATP1A3, ATP1B2, ATP2B2, ATP5PB, ATP8B1, ATXN7L1, AURKC, BACH2, BAG3, BAIAP2, BAMBI, BARD1, BATF2, BAZ2B, BBC3, BBS10, BBX, BCAN, BCAR3, BCL11A, BCL2L11, BCL9, BDKRB1, BDNF, BEND3, BEND5, BEND6, BEX1, BHLHE40, BICC1, BICDL1, BIK, BIN1, BIRC3, BMF, BMP1, BMP4, BMP6, BMPR1B, BOC, BRCA1, BRD3, BRD8, BRI3BP, BTC, BTG1, BUB1B, BZW1, C10orf90, C10orf95, C15orf62, C18orf32, C19orf38, C1D, C1QL1, C1QTNF2, C1S, C1orf116, C1orf52, C20orf96, C21orf58, C2CD2, C2orf81, C3orf70, C5AR1, C5orf46, C9orf152, CA13, CA2, CA7, CACNA1C, CACNG4, CADM1, CALD1, CAMK2N1, CAMKK1, CAPRIN2, CAPS, CAPS2, CARD16, CARD6, CARD9, CARMIL2, CARMIL3, CASKIN2, CASP8AP2, CASZ1, CATSPERG, CAVIN3, CBR3, CBS, CBX6, CCAR1, CCDC110, CCDC15, CCDC160, CCDC18, CCDC184, CCDC3, CCDC86, CCIN, CCL2, CCL26, CCL5, CCN1, CCN2, CCNG2, CCR10, CD14, CD274, CDC37L1, CDC42EP3, CDCA2, CDH10, CDH13, CDH6, CDIP1, CDK5R2, CDKN1C, CEBPD, CEMP1, CENPC, CENPE, CENPF, CENPV, CEP135, CEP295, CEP97, CES2, CFAP184, CFAP251, CFAP43, CFAP54, CFAP57, CFH, CGNL1, CGRRF1, CH25H, CHCHD3, CHD9, CHST14, CIB2, CILP2, CIT, CITED1, CITED2, CLCF1, CLCN5, CLIC5, CLSPN, CMKLR2, CMPK2, CMYA5, CNIH1, CNIH2, CNN1, CNTLN, CNTNAP2, CNTNAP3B, CNTRL, COA8, COBL, COL13A1, COL14A1, COL1A1, COL5A3, COL6A3, COL7A1, COL8A1, COLGALT2, COMMD8, CORO2B, COX16, COXFA4L2, CPA4, CPA6, CPLANE2, CRACD, CRADD, CREB5, CREBRF, CREG2, CRISPLD2, CRLF1, CRY1, CRYAB, CSF1, CSGALNACT1, CSMD2, CSRNP1, CSRNP3, CTH, CTNNAL1, CTRL, CXCL2, CXCL3, CXCL8, CXXC4, CXXC5, CYB5R5, CYP1B1, CYP24A1, CYP4V2, DACH1, DACT1, DAPK3, DBF4B, DCAF4, DCAF4L1, DCDC2B, DCUN1D5, DDAH1, DDIT4, DDO, DDX60, DDX60L, DEPP1, DGKG, DHDH, DHFR, DHFR2, DHRS2, DHTKD1, DHX58, DIO2, DIRAS1, DIRAS3, DLC1, DLG3, DLX1, DMKN, DNAAF3, DNAAF8, DNAH1, DNAJB1, DNAJC22, DNAJC25, DNHD1, DNM3, DNMT3B, DOCK2, DOCK4, DOT1L, DPF3, DPY19L1, DRAM1, DRC2, DSTN, DTX3L, DUS3L, DUSP1, DUSP12, DUSP14, DUSP4, DUSP5, DYNLT2, DYNLT4, DYRK2, DZIP3, E2F2, E2F7, EBI3, EBNA1BP2, EDARADD, EDN1, EFHD1, EGR1, EGR2, EGR3, EHD1, EHD3, EID3, EIF1AD, EIF3H, EMC8, ENOX1, ENTREP1, ENTREP2, EOLA2, EPB41L4B, EPHA1, EPHA3, EPS8L2, ERCC4, ERICH3, ERRFI1, ESM1, ESPL1, ETF1, ETS1, ETS2, ETV1, EVI2B, EXT1, F2RL2, F3, FAABTP, FAAH, FADS2, FADS3, FAM111A, FAM120C, FAM131B, FAM131C, FAM133A, FAM13C, FAM161A, FAM184A, FAM217B, FAM222A, FAM53A, FAM89A, FANCB, FAXDC2, FBXO2, FBXO48, FCMR, FERMT2, FERMT3, FGD6, FGF1, FGF17, FGF18, FGF5, FGFR2, FGFR4, FGFRL1, FHDC1, FHIP1A, FHL2, FHL3, FIBCD1, FIGNL1, FILIP1L, FJX1, FKBP4, FLRT3, FOS, FOSB, FOSL1, FOSL2, FOXF1, FOXO6, FOXQ1, FOXRED2, FOXS1, FRAT1, FRMD3, FRMD4B, FRMD6, FRMPD4, FSCN2, FSTL3, FTCD, FUNDC2, FUT1, FUT2, FZD5, GABPB1, GABRR2, GADD45B, GALNT5, GAP43, GARRE1, GAS2L3, GDA, GDF15, GDF6, GDPD5, GEM, GEMIN7, GFAP, GFPT2, GIGYF1, GJA5, GJB2, GLI3, GLIS3, GLP2R, GLS, GNAZ, GNB1L, GNL3, GOLGA7B, GPC3, GPM6B, GPR137C, GPR75, GPSM3, GPT2, GPX8, GRHL3, GRIK1, GSAP, GSC, GSKIP, GSTM2, GTPBP2, GTSE1, GUCA1B, GYG2, H1-2, H1-4, H1-5, H2AC11, H2AC12, H2AC20, H2AC6, H2BC11, H2BC15, H2BC17, H2BC18, H2BC21, H2BC26, H2BC5, H2BC9, H3C13, H3C2, H3C3, H3C6, H3C8, H4C1, H4C15, H4C2, H4C3, H4C4, H4C5, H4C8, HAS2, HBEGF, HEATR9, HERC5, HERC6, HES2, HFE, HIPK3, HLA-B, HLA-E, HLX, HMGB1, HMGB2, HMGB3, HMGXB4, HMOX1, HNMT, HOMEZ, HOOK2, HOXA3, HOXA5, HOXA6, HOXA7, HOXB13, HOXB7, HOXC13, HOXD11, HOXD3, HPD, HPX, HRCT1, HS1BP3, HS6ST3, HSPA12A, HSPA1A, HSPA1B, HSPA6, HSPA8, HSPB1, HSPB8, HSPH1, HTR1D, IDI2, IDS, IER2, IER5, IFFO2, IFI16, IFI35, IFI44L, IFI6, IFIT1, IFIT2, IFIT3, IFIT5, IFNGR1, IFNLR1, IFRD1, IGF2BP3, IGFBP5, IKZF2, IL11, IL12RB2, IL15RA, IL17RD, IL1A, IL1B, IL27RA, IL32, IL34, IL4R, IL6, IL7, INCENP, INHBA, INSYN2B, IPCEF1, IPO4, IQCJ-SCHIP1, IQGAP2, IQGAP3, IQSEC2, IQUB, IRAK2, IRX3, ISG15, ISM1, ITGA2, ITGA6, ITGAD, ITGB4, ITGBL1, ITPKB, JAG1, JARID2, JDP2, JMJD6, JMY, JPH2, JRK, JUN, JUNB, KAZALD1, KBTBD6, KBTBD7, KCMF1, KCNAB3, KCNC3, KCNE4, KCNH2, KCNIP2, KCNJ2, KCNK2, KCNN4, KCTD1, KCTD12, KCTD14, KDM4D, KDM5A, KDR, KIAA0586, KIF14, KIF20A, KIF20B, KIF27, KIF4A, KIF6, KITLG, KLF10, KLF5, KLF6, KLHL27, KLHL3, KLLN, KRCC1, KREMEN2, KRT10, KRT15, KRT19, KRT80, L1CAM, LAMC2, LAMC3, LAYN, LBH, LCA5, LDLRAD2, LFNG, LGALS2, LGALS9, LGI2, LHFPL5, LHX9, LIF, LIMS2, LMLN, LOXL4, LPAR4, LPCAT4, LPIN1, LPL, LPXN, LRAT, LRATD2, LRFN1, LRRC1, LRRC4, LRRC56, LRRC66, LRRC7, LRRC75B, LRRCC1, LRRN2, LTBP2, LTF, LTV1, LY6G5B, LYG1, LYSMD2, MAFA, MAFF, MAFK, MAGEE1, MAIP1, MAK, MAMLD1, MANSC1, MAP1A, MAP2K3, MAP3K14, MAPK13, MAST4, MATN1, MATN2, MATR3, MAVS, MB, MB21D2, MBNL3, MBOAT1, MECOM, MED10, MEGF9, MEIG1, MEIS1, METRNL, METTL1, MFNG, MFSD2A, MGAT5B, MGST2, MICAL2, MICB, MICU2, MIIP, MILR1, MIS18BP1, MLF1, MMAA, MMP19, MMP2, MMP25, MMP7, MNS1, MORN4, MOXD1, MPP3, MRPL38, MRPL4, MSS51, MSX1, MT-ATP6, MT-ND2, MT-ND4, MT-ND5, MT-ND6, MT2A, MTSS1, MTTP, MVP, MX1, MX2, MYC, MYH11, MYLK2, MYLK4, MYO10, MYO15A, MYO5C, NAA50, NAAA, NAB1, NAB2, NABP1, NALF1, NAPEPLD, NAT10, NCALD, NCF2, NCOA2, NCOA7, NDC80, NDE1, NDEL1, NDNF, NDUFA1, NDUFAF4, NDUFB1, NEB, NEBL, NEDD9, NEK1, NEMF, NEURL1B, NFATC2, NFE2L1, NFKB1, NFKB2, NFKBIE, NFKBIZ, NHLH1, NHSL1, NIFK, NKX3-2, NLRC4, NOB1, NOC3L, NOCT, NOL11, NOTUM, NPB, NPC1L1, NPIPA1, NPIPA8, NPIPB11, NPIPB12, NPIPB15, NPIPB9, NR0B1, NR1I3, NR4A1, NR4A3, NRG1, NRXN3, NT5E, NTM, NTRK3, NTS, NUAK2, NUDT16L1, NUP210L, NUP54, NUSAP1, NUTM2D, NXN, NXT1, OAS2, OAS3, OBSCN, OGDHL, OLFM2, OPN1SW, OSBPL5, OST4, OTUD1, OVGP1, P2RY1, P3H2, PADI3, PAG1, PAK3, PALM2AKAP2, PANX2, PAPLN, PAPPA, PAPPA2, PAQR5, PAQR6, PAQR8, PARD6G, PAX8, PBLD, PCDH17, PCDH7, PCDH9, PCDHB13, PCDHB2, PCDHB7, PCDHB9, PCDHGA11, PCDHGA7, PCDHGB1, PCDHGB2, PCLAF, PCSK4, PCYT1B, PDE4B, PDE8A, PDGFA, PDGFB, PDGFD, PDK4, PDZK1, PDZRN3, PER2, PGBD4, PGBD5, PGF, PGGHG, PGPEP1, PHF20, PHF21B, PHLDA1, PHYHIPL, PIERCE2, PIEZO2, PIF1, PIK3CG, PIK3R3, PIM2, PIR, PKD1, PKD1L1, PKIB, PLA2G4C, PLAG1, PLCH1, PLD6, PLEKHA2, PLEKHA6, PLEKHA7, PLEKHG1, PLEKHG6, PLK2, PLK3, PLP1, PLPP4, PLPPR5, PLVAP, PLXDC1, PMM2, PNMA8C, PNO1, POFUT4, POGLUT3, POLR1C, POLR1E, POT1, POU2F2, POU3F2, PPIF, PPM1K, PPP1R13L, PPP1R2B, PPP1R3D, PPP2CB, PPP2R2B, PPP2R2D, PPP3CC, PRDM11, PRDM16, PRDM8, PRELID3A, PRR11, PRR16, PRSS23, PRSS27, PRSS53, PSG4, PSG5, PSKH1, PSPH, PSRC1, PTAFR, PTGER3, PTHLH, PTMA, PTN, PTPN2, PTPRE, PTPRR, PTPRZ1, PUS1, PXDC1, PXMP4, PYCR2, RAB17, RAB20, RAB32, RAB39B, RAB3A, RAB3C, RAB3D, RAB40B, RAB7B, RABGGTB, RAD51AP1, RAET1E, RAPH1, RASGRF1, RBM20, RBM24, RBM43, RBPMS2, RCAN1, RCL1, RDH10, RDX, REEP1, REEP6, RELB, RFLNB, RFNG, RFTN1, RFX3, RGMA, RGS2, RGS4, RGS7, RHBDL2, RHBDL3, RHCE, RHNO1, RHOB, RHOJ, RHOU, RHOV, RIMBP3, RIMBP3B, RIOK3, RMI2, RNASEL, RNF144B, RNF145, ROR1, RORB, ROS1, RPF1, RPL17, RPL6, RPLP0, RPS6KA2, RRAD, RRAS2, RRM2, RRP12, RSAD2, RSPO3, RTKN2, RTL3, RTL5, RTN4RL2, RTP4, RUMY1, RUMY3, RUNDC3A, S100A3, S100A4, S1PR1, S1PR3, SAMD13, SAMD4A, SAMD9, SAMD9L, SAMHD1, SASH1, SAT1, SCAPER, SCD, SCN2A, SCN3A, SCUBE2, SDC3, SDC4, SEMA7A, SERPINB8, SERPINE1, SERPINF2, SERTAD1, SERTAD4, SESN2, SETBP1, SFRP1, SFRP4, SGK1, SGMS2, SGO1, SGPP2, SH2D5, SH3PXD2A, SH3TC2, SHC3, SHISA2, SHISAL1, SHROOM2, SIGLEC10, SIK1, SIRPA, SLAMF8, SLC12A7, SLC12A8, SLC15A3, SLC16A9, SLC18A2, SLC22A23, SLC24A1, SLC25A32, SLC26A11, SLC26A2, SLC26A7, SLC2A4, SLC30A1, SLC35E2B, SLC35F1, SLC38A1, SLC38A7, SLC4A10, SLC6A9, SLC7A11, SLC8A2, SLCO2A1, SLF1, SLFN5, SLITRK6, SMARCC2, SMC4, SMIM29, SMKR1, SMPD2, SMYD4, SNAI2, SNCAIP, SNN, SNORC, SNRK, SNTA1, SNTB1, SNX4, SOBP, SOCS2, SOCS5, SOD2, SORBS1, SOX21, SOX4, SP110, SPATA2, SPATA2L, SPC24, SPC25, SPDYE1, SPEF2, SPHK1, SPOCD1, SPOCK2, SPON1, SPRY1, SRCIN1, SREBF1, SRF, SRGAP3, SRRM3, SRSF12, SRSF3, SRSF7, SSC4D, ST3GAL6, STARD10, STARD8, STAT6, STC1, STK32A, STK38L, STRAP, STS, STX17, STX1B, STYK1, SUSD4, SV2A, SYCE2, SYDE2, SYNE3, SYNGR2, SYNRG, SYT12, SYTL4, SYTL5, TACR1, TAGLN, TAS2R14, TBL1X, TBX1, TBX15, TCAF1, TCF4, TCF7, TCF7L2, TCIM, TCN2, TECPR1, TENM1, TENM2, TENT4A, TENT5C, TESK1, TET1, TET2, TEX14, TEX15, TFB2M, TFR2, TGFA, TGFB1I1, TGFB2, TGM5, THAP1, THBS1, THBS2, THSD1, THSD4, THSD7A, TICAM1, TIGD7, TIMM9, TIMP3, TIRAP, TJP3, TK2, TLCD3A, TLDC2, TLE2, TLL2, TLR3, TLR6, TMCC3, TMCO4, TMEM121, TMEM121B, TMEM123, TMEM140, TMEM154, TMEM182, TMEM184A, TMEM192, TMEM200A, TMEM217, TMEM37, TMEM40, TMEM45A, TMPRSS9, TMTC1, TNC, TNFAIP3, TNFRSF9, TNFSF10, TNFSF13, TNFSF14, TNFSF18, TNFSF4, TNRC6B, TOMM40L, TOP2A, TP53INP1, TPM1, TPRG1, TPST2, TRAF1, TRAF3IP3, TRANK1, TRIM22, TRIM25, TRIM69, TRIM9, TRIML2, TRIO, TRIOBP, TRIT1, TRPC4, TRPM3, TRPS1, TSHZ1, TSPYL2, TSR2, TSSK2, TUBA4A, TUBB3, TUFT1, TULP3, TXK, TXNDC15, TXNDC9, TXNIP, TYMP, UAP1, UBE2B, UBE2F, UFSP1, UGCG, ULBP2, UNC5B, UNKL, URB2, USP6, UTP25, UTS2B, VAV3, VCAN, VCPKMT, VEGFA, VEGFC, VEPH1, VGF, VGLL2, VGLL3, VIT, VLDLR, VMAC, VPS13C, VWA5B2, WARS1, WDR31, WDR43, WDR81, WDR88, WNT5B, WNT7B, WTIP, WWC1, XAF1, XIAP, YPEL2, YRDC, ZBED3, ZBTB2, ZBTB22, ZBTB49, ZC2HC1A, ZC3H12A, ZC3H6, ZDHHC11, ZFAND2A, ZFP14, ZFP36, ZFP36L1, ZFP36L2, ZGRF1, ZIC1, ZIC5, ZMAT1, ZMYND10, ZNF124, ZNF195, ZNF202, ZNF26, ZNF280B, ZNF362, ZNF395, ZNF396, ZNF397, ZNF429, ZNF43, ZNF469, ZNF473, ZNF48, ZNF485, ZNF488, ZNF536, ZNF584, ZNF587B, ZNF608, ZNF609, ZNF610, ZNF618, ZNF622, ZNF660, ZNF677, ZNF697, ZNF713, ZNF714, ZNF726, ZNF772, ZNF775, ZNF784, ZNF804A, ZNF813, ZNF823, ZNF862, ZNF92, ZNG1A, ZSWIM4, ZSWIM5, ZUP1, ZWINT
